Paper: PMC11786378
Source: Rummagene, which extracts columns of genes from supplementary tables. Genes are given as human symbols even where the study used another organism, and not in the table's order.

Column: 13072_2025_571_MOESM7_ESM.xlsx-Table_S__L1000_NPC_genes_effect-gene; 13072_2025_571_MOESM9_ESM.xlsx-Table_S__L1000_NPC_epigene_drug-query_target
Genes (591): A1CF, ACTB, ACTL6A, ACTL6B, ACTR3B, ACTR5, ACTR6, ACTR8, ADNP, AICDA, AIRE, ALKBH1, ANP32A, ANP32B, ANP32E, APBB1, APEX1, APOBEC1, APOBEC2, APOBEC3A, APOBEC3B, APOBEC3C, APOBEC3F, APOBEC3G, ARID1A, ARID4A, ARID4B, ARRB1, ASF1A, ASF1B, ASH1L, ASH2L, ASXL1, ASXL2, ATAD2, ATAD2B, ATF2, ATF7IP, ATM, ATN1, ATR, ATRX, ATXN7, AURKA, AURKB, AURKC, BABAM1, BAHD1, BANP, BAP1, BARD1, BAZ1A, BAZ1B, BAZ2A, BAZ2B, BCOR, BCORL1, BMI1, BPTF, BRCA1, BRCA2, BRCC3, BRD1, BRD2, BRD3, BRD4, BRD7, BRD8, BRD9, BRDT, BRMS1, BRPF1, BRWD1, BUB1, CARM1, CBX1, CBX2, CBX3, CBX4, CBX5, CBX6, CBX7, CBX8, CDC6, CDC73, CDK1, CDK17, CDK2, CDK3, CDK5, CDK7, CDK9, CDY1, CDYL, CENPC, CHAF1A, CHAF1B, CHD1, CHD1L, CHD2, CHD3, CHD4, CHD5, CHD7, CHD8, CHD9, CHEK1, CHTOP, CHUK, CIRSR, CIT, CLNS1A, CLOCK, CREBBP, CSNK2A1, CTBP1, CTBP2, CTCF, CTR9, CUL1, CUL2, CUL3, CUL4A, CUL4B, CUL5, CXXC1, DAPK3, DAXX, DDB1, DDB2, DDX21, DDX50, DEK, DNAJC1, DNAJC2, DNMT1, DNMT3A, DNMT3B, DNMT3L, DNTTIP2, DOT1L, DPF1, DPF2, DPF3, DR1, DZIP3, E2F6, EED, EHMT1, EHMT2, ELP3, ELP4, ELP5, ELP6, EMSY, ENY2, EP300, EP400, ERBB4, EXOSC1, EXOSC2, EXOSC4, EXOSC5, EXOSC7, EXOSC8, EXOSC9, EYA1, EYA2, EYA3, EYA4, EZH1, EZH2, FBL, FBRS, FOXA1, FOXO1, FOXP3, GADD45A, GADD45B, GADD45G, GATAD1, GATAD2A, GFI1, GFI1B, GLYR1, GSE1, GTF2I, GTF3C4, HAT1, HCFC1, HCFC2, HDAC1, HDAC11, HDAC2, HDAC3, HDAC4, HDAC5, HDAC6, HDAC7, HDAC9, HDGF, HELLS, HIF1AN, HINFP, HIRA, HIRIP3, HJURP, HLCS, HLTF, HMG20A, HMG20B, HMGB1, HMGN1, HMGN2, HMGN3, HMGN4, HMGN5, HP1BP3, HR, HSPA1A, HUWE1, IKZF1, IKZF3, ING1, ING2, ING3, ING4, INO80B, INO80D, JADE1, JADE2, JADE3, JAK2, JARID2, JMJD1C, JMJD6, KANSL2, KANSL3, KAT2A, KAT2B, KAT5, KAT6A, KAT6B, KAT7, KAT8, KDM1A, KDM2A, KDM3A, KDM3B, KDM4A, KDM4B, KDM4C, KDM4D, KDM5A, KDM5B, KDM5C, KDM5D, KDM6A, KDM6B, KDM7A, KDM8, KEAP1, KMT2A, KMT2B, KMT2D, KMT5A, KMT5B, L3MBTL1, LAS1L, LBR, MAP3K7, MAPKAPK3, MAX, MAZ, MBD1, MBD2, MBD3, MBD4, MBD5, MBIP, MBTD1, MCRS1, MDC1, MEAF6, MECP2, MEN1, MGA, MLLT1, MLLT10, MORF4L1, MORF4L2, MPHOSPH8, MRGBP, MSH6, MSL1, MSL2, MSL3, MST1, MTA1, MTA2, MTF2, MYBBP1A, MYO1C, NAA60, NAP1L1, NAP1L2, NAP1L4, NASP, NAT10, NBN, NCOA1, NCOA2, NCOA3, NCOA6, NCOR1, NCOR2, NEK9, NFRKB, NFYB, NFYC, NIPBL, NOC2L, NPAS2, NPM1, NSD1, NSL1, NUCLEOLIN, OGT, PADI1, PADI2, PADI3, PADI4, PAF1, PAK2, PARG, PARP1, PARP2, PARP3, PAXIP1, PBK, PBRM1, PCGF1, PCGF2, PCGF3, PCNA, PDP1, PELP1, PHC1, PHC2, PHC3, PHF1, PHF10, PHF14, PHF2, PHF20, PHF20L1, PHF21A, PHF8, PHIP, PKM, PKN1, POGZ, POLE3, PPARGC1A, PPM1G, PPP2CA, PPP4C, PPP4R2, PPP4R3A, PPP4R3B, PRDM1, PRDM11, PRDM12, PRDM13, PRDM14, PRDM16, PRDM2, PRDM4, PRDM5, PRDM8, PRDM9, PRKAA1, PRKAA2, PRKAB1, PRKAB2, PRKAG1, PRKAG2, PRKCA, PRKCB, PRKCD, PRKDC, PRMT1, PRMT2, PRMT5, PRMT7, PRMT8, PRPF31, PRR14, PSIP1, RAD51, RAD54B, RAD54L, RAD54L2, RAG1, RAG2, RAI1, RARA, RB1, RBBP4, RBBP5, RBBP7, RBX1, RCC1, RCOR1, RCOR3, REST, RING1, RMI1, RNF2, RNF40, RNF8, RPS6KA3, RPS6KA4, RPS6KA5, RRP8, RSF1, RUVBL1, RUVBL2, RYBP, SAFB, SAP130, SAP18, SAP30, SAP30L, SATB1, SATB2, SCMH1, SCML2, SENP3, SET, SETD1A, SETD1B, SETD2, SETD3, SETD5, SETD6, SETDB1, SETMAR, SF3B1, SF3B3, SFMBT1, SFPQ, SGF29, SIN3B, SIRT1, SIRT2, SIRT6, SIRT7, SKP1, SMARCA1, SMARCA2, SMARCA4, SMARCA5, SMARCAL1, SMARCB1, SMARCC1, SMARCC2, SMARCD1, SMARCD2, SMARCD3, SMARCE1, SMYD2, SMYD3, SNAI2, SP1, SP100, SP140, SPEN, SPOP, SRCAP, SRSF1, SRSF3, SS18L1, SS18L2, SSRP1, STK4, SUPT16H, SUPT3H, SUPT6H, SUPT7L, SUV39H1, SUV39H2, SUZ12, SYNCRIP, TADA2A, TADA3, TAF1, TAF10, TAF12, TAF2, TAF4, TAF5, TAF5L, TAF6, TAF6L, TAF7, TAF9, TAF9B, TBL1XR1, TDG, TDRD3, TDRD7, TDRKH, TET3, TEX10, TFDP1, TFPT, TLE1, TLE2, TLE4, TLK1, TLK2, TNP1, TNP2, TONSL, TOP2A, TOP2B, TP53, TP53BP1, TRIM16, TRIM24, TRIM27, TRIM28, TRIM33, TRRAP, TTK, UBE2A, UBE2B, UBE2D1, UBE2D3, UBE2E1, UBE2H, UBE2N, UBN1, UBR2, UBR5, UBR7, UCHL5, UIMC1, USP11, USP12, USP15, USP16, USP21, USP22, USP3, USP36, USP46, USP49, USP7, UTY, VDR, VPS72, VRK1, WAC, WDR77, WDR82, WSB2, YAF2, YEATS2, YEATS4, YWHAB, YWHAE, YWHAZ, YY1, ZBTB16, ZBTB33, ZBTB7C, ZCWPW1, ZGPAT, ZMYM2, ZMYM3, ZMYND11, ZMYND8, ZNF217, ZNF516, ZNF532, ZNF592, ZNF711, ZNHIT1, ZZZ3
